Paper: PMC13786994
Source: Rummagene, which extracts columns of genes from supplementary tables. Genes are given as human symbols even where the study used another organism, and not in the table's order.

Column: 12885_2026_16814_MOESM3_ESM.docx-1-Gene; 12885_2026_16814_MOESM4_ESM.docx-1-Gene
Genes (8): AXIN2, CCND1, GAPDH, MMP2, MMP9, MYC, SPON2, VEGFA
